Paper: PMC5939590
Source: Rummagene, which extracts columns of genes from supplementary tables. Genes are given as human symbols even where the study used another organism, and not in the table's order.

Column: v1.xml-Table_2-Group
Genes (27): PON3 FOXP1 AVPR1B ADRA2A DYRK1A NR4A1 MECP2 HSD11B1 ZNF507 ZNHIT6 NR3C2 CREB1 HTR1B MAOA POMC SRD5A3 DBH CRHBP HSD11B2 CREBBP MAOB CFL1 NCOR1 SNAP25 NCOR2 NR3C1 CDKL5
